Gene lists read by software from the paper's tables and supplementary files (Rummagene). Names were converted to human gene symbols, whatever the organism studied; row order is not kept.

Genes (14): SLC2A12 SLC2A5 SLC2A4 SLC2A2 SLC5A2 SLC5A10 SLC5A11 SLC5A4 SLC2A1 SLC5A1 SLC2A6 SLC5A9 SLC2A11 SLC2A7
Column: fnut-05-00025.nxml--Isoform
Caption: its concentration gradient The Na+-electrochemical gradient is provided by the Na+–K+ ATPase pump (23). SGLT**1**  The sodium-dependent glucose co-transporter (SGLT) and facilitative glucose transporter (GLUT) family of GLUTsSLC2A1SLC2A2SLC2A3SLC2A4SLC2A5SLC2A6SLC2A7SLC2A8SLC2A9SLC2A10SLC2A11SLC2A12SLC5A1SLC5A2SLC5A4SLC5A9SLC5A10SLC5A11

Genes (18): SLC2A3 SLC5A11 SLC2A12 SLC5A10 SLC5A4 SLC5A1 SLC2A9 SLC2A7 SLC2A11 SLC5A9 SLC2A6 SLC2A2 SLC2A8 SLC2A10 SLC2A1 SLC5A2 SLC2A5 SLC2A4
Column: fnut-05-00025.nxml--Gene_name

Paper: PMC5911477
